Paper: PMC12212110
Source: Rummagene, which extracts columns of genes from supplementary tables. Genes are given as human symbols even where the study used another organism, and not in the table's order.

Column: fimmu-16-1580219.nxml-Table_2-Protein_names
Genes (15): C5, C8B, C8G, CFHR1, COL18A1, CPN1, CPN2, CTSZ, HLA-A, LAMC1, MAN2A1, MPO, PSAP, SELL, THBS4
